Paper: PMC4158880
Source: Rummagene, which extracts columns of genes from supplementary tables. Genes are given as human symbols even where the study used another organism, and not in the table's order.

Column: fendo-05-00146.nxml--Symbol
Caption: key pathways for the development of the cerebral cortex in rodents and humans. Tables 1–**6**  Significant T3-regulated genes at the transcriptional level found in the cerebral cortex of rodents, involved in memory and behavior: relationship with ASDADCY8ADRBK2CALB1CAMK4CREB1CREMDBPGRK5HOMER1HTR7MAPK1NOS1NR4A1NTSPVALB
Genes (15): ADCY8 CALB1 CAMK4 CREB1 CREM DBP GRK3 GRK5 HOMER1 HTR7 MAPK1 NOS1 NR4A1 NTS PVALB
